Source: Rummagene, which extracts columns of genes from supplementary tables. Genes are given as human symbols even where the study used another organism, and not in the table's order.

Genes (8): ACTB CCBE1 E2F1 E2F7 E2F8 FLT4 TBP VEGFA
Column: pone.0073693.pdf-0-Primer

Paper: PMC3771987
